Paper: PMC7775557
Source: Rummagene, which extracts columns of genes from supplementary tables. Genes are given as human symbols even where the study used another organism, and not in the table's order.

Column: fgene-11-614888.nxml--ACSL4
Caption: DEGs (HSPA4, ISG20L2, NRAS, IL17D, NDRG1, ACSL4, and G6PD) to establish a predictive model (**Table 4**)  Multivariate Cox regression analysis of seven biomarkersHSPA4ISG20L2NRASIL17DACSL4G6PDNDRG1
Genes (5): AKR1C3, ALOX15, AKR1C2, AKR1C1, ALOX5

Column: fgene-11-614888.nxml--ALOX12
Caption: DEGs (HSPA4, ISG20L2, NRAS, IL17D, NDRG1, ACSL4, and G6PD) to establish a predictive model (**Table 4**)  Multivariate Cox regression analysis of seven biomarkersHSPA4ISG20L2NRASIL17DACSL4G6PDNDRG1
Genes (5): CD44, CARS1, CHAC1, ATP5MC3, CBS

Column: fgene-11-614888.nxml--CISD1
Caption: DEGs (HSPA4, ISG20L2, NRAS, IL17D, NDRG1, ACSL4, and G6PD) to establish a predictive model (**Table 4**)  Multivariate Cox regression analysis of seven biomarkersHSPA4ISG20L2NRASIL17DACSL4G6PDNDRG1
Genes (5): FANCD2, CS, GCLM, DPP4, GCLC

Column: fgene-11-614888.nxml--GLS2
Caption: DEGs (HSPA4, ISG20L2, NRAS, IL17D, NDRG1, ACSL4, and G6PD) to establish a predictive model (**Table 4**)  Multivariate Cox regression analysis of seven biomarkersHSPA4ISG20L2NRASIL17DACSL4G6PDNDRG1
Genes (5): HMGCR, CRYAB, GPX4, HSPB1, GSS

Column: fgene-11-614888.nxml--LPCAT3
Caption: DEGs (HSPA4, ISG20L2, NRAS, IL17D, NDRG1, ACSL4, and G6PD) to establish a predictive model (**Table 4**)  Multivariate Cox regression analysis of seven biomarkersHSPA4ISG20L2NRASIL17DACSL4G6PDNDRG1
Genes (5): NCOA4, PTGS2, SAT1, RPL8, MT1G

Column: fgene-11-614888.nxml--SLC7A11
Caption: DEGs (HSPA4, ISG20L2, NRAS, IL17D, NDRG1, ACSL4, and G6PD) to establish a predictive model (**Table 4**)  Multivariate Cox regression analysis of seven biomarkersHSPA4ISG20L2NRASIL17DACSL4G6PDNDRG1
Genes (5): EMC2, AIFM2, TFRC, FDFT1, TP53

Column: fgene-11-614888.nxml--PHKG2
Caption: DEGs (HSPA4, ISG20L2, NRAS, IL17D, NDRG1, ACSL4, and G6PD) to establish a predictive model (**Table 4**)  Multivariate Cox regression analysis of seven biomarkersHSPA4ISG20L2NRASIL17DACSL4G6PDNDRG1
Genes (5): ACO1, HSBP1, NFS1, STEAP3, FTH1

Column: fgene-11-614888.nxml--ACSL3
Caption: DEGs (HSPA4, ISG20L2, NRAS, IL17D, NDRG1, ACSL4, and G6PD) to establish a predictive model (**Table 4**)  Multivariate Cox regression analysis of seven biomarkersHSPA4ISG20L2NRASIL17DACSL4G6PDNDRG1
Genes (5): ACACA, SQLE, ZEB1, FADS2, PEBP1

Column: fgene-11-614888.nxml--NFE2L2
Caption: DEGs (HSPA4, ISG20L2, NRAS, IL17D, NDRG1, ACSL4, and G6PD) to establish a predictive model (**Table 4**)  Multivariate Cox regression analysis of seven biomarkersHSPA4ISG20L2NRASIL17DACSL4G6PDNDRG1
Genes (5): ABCC1, NQO1, SLC1A5, NOX1, KEAP1

Column: fgene-11-614888.nxml--GOT1
Caption: DEGs (HSPA4, ISG20L2, NRAS, IL17D, NDRG1, ACSL4, and G6PD) to establish a predictive model (**Table 4**)  Multivariate Cox regression analysis of seven biomarkersHSPA4ISG20L2NRASIL17DACSL4G6PDNDRG1
Genes (5): HMOX1, IREB2, PGD, G6PD, ACSF2

Column: fgene-11-614888.nxml--Gene
Caption: DEGs (HSPA4, ISG20L2, NRAS, IL17D, NDRG1, ACSL4, and G6PD) to establish a predictive model (**Table 4**)  Multivariate Cox regression analysis of seven biomarkersHSPA4ISG20L2NRASIL17DACSL4G6PDNDRG1
Genes (7): IL17D, G6PD, ACSL4, HSPA4, NRAS, NDRG1, ISG20L2
